Paper: PMC10140172
Gene lists read by software from the paper's tables and supplementary files (Rummagene). Names were converted to human gene symbols, whatever the organism studied; row order is not kept.

Column: main.nxml--Item
Caption: β-actin (ACTB) was designed using Primer Express software (Applied Biosystems) and is shown in **Table 2**  Gene-specific primer sequences for gene expression of tight junction proteins and inflammatory cytokines in ileal tissuesCLDN1CLDN2CLDN3CLDN4OCLNTJP1MUC1TNF-αIL-1βIL-6CCL5ACTB
Genes (10): CCL5 ACTB CLDN1 CLDN3 CLDN2 CLDN4 MUC1 OCLN TJP1 IL6
